Paper: PMC4407908
Source: Rummagene, which extracts columns of genes from supplementary tables. Genes are given as human symbols even where the study used another organism, and not in the table's order.

Column: rmv0025-0071.nxml--Gene
Caption: nevertheless identified a number of interesting host gene variants associated with EBV disease (Table **2**)  Human genes linked to EBV-related diseaseBAT2BTNL2CORO1ACR2EHMT2FCGR2AGZMBHCG9HLAHLA-AHLA-BHLA-CHLA-DRIFNGIL1BIL1RNIL6IL10ITKKIR2DS5LIG3MAGT1MBL2MDC1MAP2K4MICBPRF1PRKCDRAB27ARAD54LRFC1RPA1SH2D1ASTX11TGFB1TNFTP53BP1UNC13DXIAP
Genes (36): BTNL2, CORO1A, CR2, EHMT2, FCGR2A, GZMB, HLA-A, HLA-B, HLA-C, IFNG, IL10, IL1B, IL1RN, IL6, ITK, KIR2DS5, LIG3, MAGT1, MAP2K4, MBL2, MDC1, MICB, PRF1, PRKCD, PRRC2A, RAB27A, RAD54L, RFC1, RPA1, SH2D1A, STX11, TGFB1, TNF, TP53BP1, UNC13D, XIAP
